Paper: PMC13770624
Source: Rummagene, which extracts columns of genes from supplementary tables. Genes are given as human symbols even where the study used another organism, and not in the table's order.

Column: mmc1.pdf-0-Genes; mmc2.pdf-4-Genes
Genes (6): BATF GAPDH ICOS STAT5A STAT5B TBX21
